Source: Rummagene, which extracts columns of genes from supplementary tables. Genes are given as human symbols even where the study used another organism, and not in the table's order.

Genes (6): BCL6, LPL, KLF4, AKT1, CHI3L1, RGS16
Column: 18_2015_Article_1925.nxml--Target
Caption: Disruption of miRNA biogenesis in ECs by endothelial Dicer deletion reduced the expression of CXCL**1**  Overview of miRNA-regulated chemokines in atherosclerosisImportin-α3KLF4RGS16TAK1, β‐TRCKLF2, KLF4, SOCS5PPARαTHBS1, TGFBR1, SMAD2BCL6AKT1LPLCHI3L1

Paper: PMC4531138
